Paper: PMC7674154
Gene lists read by software from the paper's tables and supplementary files (Rummagene). Names were converted to human gene symbols, whatever the organism studied; row order is not kept.

Column: 41397_2020_165_MOESM1_ESM.docx-2-Gene_including_10000_BP_flanking_sequence
Caption: approved by Ethics Committees or Institutional Review Boards in each country. Please see the **Supplementary Methods**  Supplemental material
Genes (4): MME, PRKCQ, BDKRB2, ETV6

Column: 41397_2020_Article_165.nxml--Genes; 41397_2020_Article_165.nxml--Gene
Caption: associated after correction with multiple testing (p < 2.89 × 10−5) (Fig. 3a, Table **4a**)  Top hits in imputed results for each of the candidate genes ETV6, BDKRB2, MME, PRKCQ, SERPINE1, and F12 including 1000 bases upstream and downstream (a) when compared with unmatched controls, and (b) when compared with matched controlsETV6BDKRB2MMEPRKCQSERPINE1F12
Genes (6): MME, BDKRB2, F12, SERPINE1, PRKCQ, ETV6
